Gene lists read by software from the paper's tables and supplementary files (Rummagene). Names were converted to human gene symbols, whatever the organism studied; row order is not kept.

Genes (6): GLA, ABCC6, TREX1, COL3A1, HTRA1, HBB
Column: v1.xml-TABLE_1-Gene

Paper: PMC7653673
